Paper: PMC6862040
Gene lists read by software from the paper's tables and supplementary files (Rummagene). Names were converted to human gene symbols, whatever the organism studied; row order is not kept.

Column: ijms-20-05476.nxml--Antibody
Caption: Tween 0.05% (TBST) containing 5% BSA (Sigma-Aldrich, A7030) for 30 min before primary antibodies (**Table 1**)  Antibodies used in the studyACTA2AMHCREMCYP19A1DDX4SOX9SCP3
Genes (6): AMH, DDX4, SOX9, ACTA2, CREM, CYP19A1
